Paper: PMC13052758
Source: Rummagene, which extracts columns of genes from supplementary tables. Genes are given as human symbols even where the study used another organism, and not in the table's order.

Column: supplementary_table_1.xlsx-Studies_Analysed-Unnamed_5
Genes (754): PFKP CSNK2A1 CYB5D1 OGDHL GPX4 GDI1 LRRC57 CCDC27 SPATA31F3 TEKTL1 PSMD14 C6orf136 ETFB DRC4 SLC2A3 ACRBP GOT1 BAG6 IDH2 CSNK2B ZC2HC1B CCNY GATD3 EQTN TSSK2 GLB1L ACADS NME1 PSMC6 ACTL9 PDCD6 FDPS RASEF FAAH CCDC40 PSMA1 DNAJA4 PSMD8 PSMD2 CFAP91 PRPSAP1 SPMIP10 KRT5 MLEC CMTM2 RAB14 DPP7 ZAN KRT75 CSNK2A2 DNAI4 ALPL PHGDH ACOT9 RNASE6 ACE PRKAR1A APEH PSMD12 LANCL1 TUBA4A PC CSN1S1 PRKACA LAMP1 SPAG8 ABHD17A LYPD4 CATIP CFAP96 DRC7 VAT1 ABCG2 GPI PSMD1 SLC6A6 RSPH14 CYLC2 AKAP4 PMPCA GSTO2 CUTC RSPH9 SLC26A8 ECI2 IRGC CPM PSME4 PDIA6 TSSK6 VRK3 PDHA2 RAE1 CFAP52 COX4I1 PSMB3 RPIA PTPA IQUB FSIP2 TSSK1B REXO2 SLFNL1 IDH1 VDAC2 ARF1 SELENOV NDUFA12 SPACA3 SDHA CSNK1G2 TEKT3 FAHD2A GOT1L1 CFAP157 AUH BDH1 DCTN1 DGUOK HSPA9 PEBP4 TXNRD2 ME2 PSMA3 NUP35 DLST CUL3 DNAJC5G CFAP100 CPA5 CHCHD3 DNAI7 LRP2BP MT-CO2 ANXA2 WDR1 HSPA1L ME1 NDUFC2 TBCD NPTN ACLY B2M CDC50A CBY2 SLC9B1 MTX1 CYLC1 PRSS21 ALDOC APRT ABHD11 LYPLA1 FDX2 ROPN1L PLPP1 AKR1B1 ACSBG2 CAPNS1 TOMM22 ADAM20 NDUFA9 RAB5A PDHX PLBD1 OAT PSEN1 TFAM PRSS54 CCT3 ODF1 CCDC39 PFN3 IDH3G DRC8 CCT5 ABHD10 CSNK1A1 TSPAN8 CCT2 LRRC43 TSSK4 LONP1 CNBD2 CFAP58 SPATA20 SLC19A3 GLYCTK CD1D ACAD9 NUP210L CCIN GALK1 PSMD13 MAN2C1 ACTR1A NDUFA10 OGDH COX5A CCDC136 ADPRS CSNK1G1 DNPEP PRDX5 SIAE ENO1 YWHAZ PIP NDUFS3 TSPAN16 PHOSPHO1 RSPH6A NADK2 FUCA1 PSMC2 ALB DNALI1 ARMC10 RIBC2 LRRC74A PITPNA STUB1 B9D1 SCAMP2 IGLL1 FTL CCT8 SIRT3 PSMB5 AGA PRKAR2A GOT2 PPEF1 LRRD1 HADH HBB ALDH2 XPNPEP3 FNDC8 EFCAB5 ALDH7A1 NDUFV2 ODAD1 LYZL1 RAB10 ARL8B HINT1 STXBP2 AP1G1 KRT1 SLC2A5 ANXA1 LY6K PSMA8 CAND1 CIMAP1A HDDC2 PSMB2 PPP2R5A STX7 NIT1 DCTN2 LCMT1 RHOA STKLD1 CFAP210 ATP6V1E2 CHDH CCT8L2 RALB ARMC12 WBP2NL MLF1 HSP90B1 CCDC166 GLIPR1L2 PIGR YWHAE VAMP3 ATP6V1D CFAP126 SLC25A3 ADAM32 PSMC5 DPYSL2 COASY SEC11A DNAJB13 IDH3A LRRC51 ATP5PD PDHB ATP2B4 PCNX4 FLAD1 NME5 VCP ZNRD2 HEXA GARIN3 LYZL4 CFAP45 CCDC42 LPO GDE1 STOM SLC6A16 TEKT1 FSCN1 CFAP97D1 TCTN1 LIPE PPP1CC ANTXRL ARF6 CAPN11 LDHA BRI3BP SPATC1 SLC25A6 TMEM202 CPQ LRRC34 SDR39U1 LANCL2 LMNA TEX55 DLD ACAT2 HERC4 TUBB2B QPCTL CAMK4 NPEPPS WDR64 RSPH1 HTRA2 SERPINA5 ATP11C ATP5PO DCK PPP2CA BTN1A1 GSK3A ATP5F1C AK7 UQCRQ NT5C1B RDH11 PDP1 PIP5K1A RGS22 VNN2 UQCRC2 CYB5R1 HSD17B8 CS CTSF PGAM2 MDH2 PSMB4 TUBB4A ENPP5 RAB5C IMMT AMDHD2 EEF2 PRDX4 PRSS55 RUNDC3A TUBA8 SPMIP6 ASRGL1 SPACDR GANAB ACTRT3 BPNT1 HSP90AB1 SIRPD GAPDHS PPP1R7 NDUFS2 SGTA SAMD15 ANKEF1 VAPA PDPR FKBP1A SPRYD4 CCDC63 PHB1 MTCH2 DNAH7 TMEM190 NAGA NAXD CFAP53 HIBADH LMNTD2 MROH2B SOD2 SPATA18 ATL3 ODAD2 ACAT1 SLC26A6 SYPL1 CCDC183 ALDOA ODAD3 NUP93 NUP98 TMEM134 ALDH4A1 PGK2 TEX44 NDUFV1 SLC3A2 CDC37 MFGE8 PRDX1 ZPBP ADAM2 RHCG BSG STX12 LRRC23 DRC11L NCSTN PI4K2B AKR7A2 UBXN11 CIMIP2A SIRT5 NDRG3 SPAG6 SPACA1 PCSK4 CCT6B RCN2 PEBP1 EEF1G LYRM4 GK2 DRC2 PSMD3 ATP6V0D1 SEPTIN4 SPAG17 RAB4B CFAP44 MDH1 IBA57 DRC10 AK1 IL4I1 SPESP1 CPD PKM FTMT NUDT9 HSPBP1 SH3GLB1 PPM1A NME7 GLB1L3 KRT80 PFKM ACTL7A GAA AP1B1 SLC44A5 PSMD11 NDUFS8 NME8 PRCP CLU ACACB ACTRT2 GCK UQCRH PSMA4 ODF2 RPS27A ESPN NUP155 FUNDC2 ROPN1 ALDH9A1 CLPP LAP3 KLHL10 CD82 NDUFB10 CCT7 TCP1 UCHL1 IQGAP2 PIP4K2B HTATIP2 PRKAR1B PGM1 CFAP144 SLC6A9 CFAP184 HSPB9 CAPZA3 BHMT DNAJC5 SPMAP2 EFCAB6 WWP2 HK1 TIMM50 GSTM3 CCT6A AK3 HSPA5 PKD2L2 ACP1 CLTC ALDH1A2 AKR1E2 JAM3 HDAC11 TBCB KRT24 UGP2 NSF GLUL ATP5MF SQOR SARS2 NDUFA13 HSP90AA1 H3-5 COX6C LDHC CMTM6 PLBD2 CFAP57 HADHB ATP5PB OSBP2 FTH1 OPLAH PRSS48 ACSS1 CPPED1 IQCF1 PCMT1 CAPZB RANBP17 ZDHHC20 C1orf56 CSN2 KRT3 SLC16A1 BPGM MPI RANGRF VPS35 KRT14 SCAMP3 FDXR TXNDC8 NSFL1C PLCZ1 OSTF1 ACTB ACAA2 CCDC81 NDUFB7 C3 SPMIP8 SNAP23 EFHC1 FABP3 TKFC SPINK2 GML PRPS1 DPP3 H2AC6 LPL GLIPR1L1 SUCLG1 ACADVL HSPA2 UBA1 ISYNA1 HSPA4L CCT4 PLCD4 TEKT4 AQP7 IGBP1 ATP5F1D SPA17 ENTPD1 STIP1 SPRYD7 DNAH8 PKDREJ OTUB1 ARMC3 SORD NDUFS1 RAB4A HSDL2 SPAM1 DHRS11 BIN2 ENKUR CPT2 RAB2B IQCN ACO2 IARS2 CD9 CCDC38 HADHA UCHL5 ATP1B3 UQCRC1 ATP8B3 ACTC1 SLCO6A1 LYZ ODAD4 RAB11B CFAP20 ACADM CD47 PHB2 HINT2 ACRV1 CFAP119 CSN3 DTD1 TPPP2 SUCLG2 HIP1 ARSA FABP5 UBTD2 ATP6V1B2 HSD17B10 CABYR PITRM1 UQCRFS1 KRT6A GPX5 IPO5 SCCPDH ETFDH MS4A5 ATP1A4 XPO7 HINT3 FHL1 ACTL7B PARK7 TEKT2 KRT10 SLC25A31 PGP CILP2 MMEL1 PSMC1 PSMA6 LDHAL6B ABCB1 PSMA5 PAOX EEF1A1 PPP2R1A IZUMO1 MYG1 ATP1A1 PRKX ATP5F1B PRSS50 TPP2 HSCB PSMB1 ATP6V0A1 ISOC2 AK8 HSPD1 MYH9 NIPSNAP3A ARRDC5 NDUFV3 PACRG ACR DRC9 KIF9 DYDC1 ARHGDIA TMEM210 NDUFS5 PPA2 PSMC4 PDILT IMPA1 UQCRB TUBB4B SLC22A14 COX5B LCP1 OXCT1 CFAP263 PSMD5 ACTN1 MBLAC2 MS4A14 DNAI1 AKAP3 HAGH TEX101 TXNRD1 HSPA4 IDH3B RAB8B ST13 CYC1 FH QSOX1 RAB2A SAXO4 PSMB6 GAPDH ACSL6 ATP6V1A NDUFB4 GHITM NFS1 KRT71 COX6B2 SRR HYOU1 RSPH3 ELSPBP1 GPD2 UBA6 TIMCC CPVL GPD1L CPT1B PCYT1A AIFM1 TPI1 FSCB
